Paper: PMC13737523 (part 1 of 3)
Source: Rummagene, which extracts columns of genes from supplementary tables. Genes are given as human symbols even where the study used another organism, and not in the table's order.

Column: 13073_2026_1794_MOESM2_ESM.xlsx-TAM_Gene_Sets-IFN-TAMs
Genes (28): CASP1, CASP4, CCL2, CCL3, CCL4, CCL7, CCL8, CD38, CD40, CXCL10, CXCL11, CXCL2, CXCL3, CXCL9, IDO1, IFI44L, IFI6, IFIT1, IFIT2, IFIT3, IFITM1, IFITM3, IL4I1, IRF7, ISG15, LAMP3, PDCD1LG2, TNFSF10

Column: 13073_2026_1794_MOESM2_ESM.xlsx-TAM_Gene_Sets-Inflam-TAM
Genes (25): CCL2, CCL20, CCL3, CCL3L1, CCL3L3, CCL4, CCL4L2, CCL5, CXCL1, CXCL2, CXCL3, CXCL5, CXCL8, G0S2, IL1B, IL1RN, IL6, INHBA, KLF2, KLF6, NEDD9, PMAIP1, S100A8, S100A9, SPP1

Column: 13073_2026_1794_MOESM2_ESM.xlsx-TAM_Gene_Sets-LA-TAM; 13073_2026_1794_MOESM4_ESM.xlsx-CD8_Melanoma_genesets-Unnamed_1
Genes (39): ACP5, APOC1, APOE, ATF1, C1QA, C1QB, C1QC, CCL18, CD163, CD36, CD63, CHI3L1, CTSB, CTSD, CTSL, F13A1, FABP5, FOLR2, GPNMB, IRF3, LGALS3, LIPA, LPL, MARCO, MERTK, MMP12, MMP7, MMP9, MRC1, NR1H3, NRF1, NUPR1, PLA2G7, RNASE1, SPARC, SPP1, TFDP2, TREM2, ZEB1

Column: 13073_2026_1794_MOESM2_ESM.xlsx-TAM_Gene_Sets-Angio-TAM
Genes (37): ADAM8, AREG, BNIP3, CCL2, CCL20, CCL4, CD163, CD300E, CD44, CD55, CEBPB, CLEC5A, CTSB, CXCL8, EREG, FCN1, FLT1, FN1, HES1, IL1B, IL1RN, MAF, MIF, NR1H3, OLR1, PPARG, S100A12, S100A8, S100A9, SERPINB2, SLC2A1, SPIC, SPP1, THBS1, TIMP1, VCAN, VEGFA

Column: 13073_2026_1794_MOESM2_ESM.xlsx-TAM_Gene_Sets-Reg-TAM
Genes (18): CCL2, CD274, CD40, CD80, CD86, CHIT1, CX3CR1, HLA-A, HLA-C, HLA-DQA1, HLA-DRA, ICOSLG, IL10, ITGA4, LGALS9, MARCO, MRC1, TGFB2

Column: 13073_2026_1794_MOESM2_ESM.xlsx-TAM_Gene_Sets-Prolif-TAM
Genes (14): CCNA2, CDC45, CDK1, H2AC13, H4C3, HMGB1, HMGN2, MKI67, RRM2, STMN1, TOP2A, TUBA1B, TUBB, TYMS

Column: 13073_2026_1794_MOESM2_ESM.xlsx-TAM_Gene_Sets-RTM-TAM
Genes (50): BIN1, C1QA, C1QB, C1QC, CCL18, CCL23, CCL7, CD163, CD52, CD5L, CD74, CETP, CX3CR1, CXCL9, FABP4, FBP1, FOLR2, GBP1, HLA-DPA1, HLA-DPB1, HLA-DRB1, IFITM3, LGALS2, LGALS3, LYVE1, MAF, MARCO, MCEMP1, MRC1, MS4A7, MSR1, MT1E, MT2A, NAV3, P2RY12, PARP14, PLTP, PPARG, RBP4, SALL1, SELENOP, SIGLEC8, SLC1A3, SLC30A1, SLC39A8, SLC40A1, STAT1, TNFSF13B, VCAM1, VSIG4

Column: 13073_2026_1794_MOESM2_ESM.xlsx-TAM_Gene_Sets-Macrophages_M2
Genes (37): ADAMDEC1, AIF1, ALOX15, CCL13, CCL14, CCL18, CCL23, CCL8, CD209, CD4, CD68, CFP, CHI3L1, CLEC10A, CLEC4A, CLIC2, CRYBB1, EBI3, FES, FRMD4A, FZD2, GASK1B, GGT5, GSTT1, HRH1, HTR2B, MS4A6A, NME8, NPL, P2RY13, PDCD1LG2, RENBP, SIGLEC1, SLC15A3, TLR8, TREM2, WNT5B

Column: 13073_2026_1794_MOESM2_ESM.xlsx-TAM_Gene_Sets-Macrophages_M1
Genes (48): ACHE, ADAMDEC1, APOBEC3A, APOL3, APOL6, AQP9, ARRB1, CCL19, CCL5, CCL8, CCR7, CD38, CD40, CHI3L1, CLIC2, CXCL10, CXCL11, CXCL13, CXCL9, CYP27B1, DHX58, EBI3, GGT5, HESX1, IDO1, IFI44L, IL2RA, KYNU, LAG3, LAMP3, LILRA3, LILRB2, MACF1, NOD2, PLA1A, PTGIR, RASSF4, RSAD2, SIGLEC1, SLAMF1, SLC15A3, SLC2A6, SOCS1, TLR7, TLR8, TNFAIP6, TNIP3, TRPM4

Column: 13073_2026_1794_MOESM2_ESM.xlsx-TAM_Gene_Sets-Macrophages_M0
Genes (33): ACP5, ADAMDEC1, AQP9, BHLHE41, C5AR1, CCDC102B, CCL18, CCL22, CCL7, CD68, CHI3L1, COL8A2, CSF1, CXCL3, CXCL5, CYP27A1, DCSTAMP, GASK1B, GPC4, HK3, IGSF6, MARCO, MMP9, NCF2, PLA2G7, PPBP, QPCT, SLAMF8, SLC12A8, SLC15A3, TNFSF14, TREM2, VNN1

Column: 13073_2026_1794_MOESM2_ESM.xlsx-TAM_Gene_Sets-Monocytes
Genes (52): AIF1, APOBEC3A, AQP9, ASGR1, ASGR2, BST1, C5AR1, CCR2, CD1D, CD33, CD68, CDA, CFP, CHST15, CLEC4A, CLEC7A, CREB5, CSF3R, FCN1, FES, FOSB, FPR1, FZD2, GASK1B, HCK, HK3, HNMT, HPSE, IGSF6, LILRA2, LILRA3, LILRB2, LST1, MEFV, MNDA, MS4A6A, NCF2, NFE2, NLRP3, NOD2, P2RY13, PADI4, RNASE2, RNASE6, S100A12, SLC15A3, TLR2, TLR7, TLR8, UPK3A, VNN1, VNN2

Column: 13073_2026_1794_MOESM3_ESM.xlsx-Lipid_Meta_GeneSet-Lipid_Uptake_and_Transport
Genes (19): CD36, FABP1, FABP2, FABP3, FABP4, FABP5, FABP6, FABP7, FABP9, LDLR, LRP1, MSR1, SCARB1, SLC27A1, SLC27A2, SLC27A3, SLC27A4, SLC27A5, SLC27A6

Column: 13073_2026_1794_MOESM3_ESM.xlsx-Lipid_Meta_GeneSet-Fatty_Acid_Metabolism_General
Genes (13): ACOT1, ACOT11, ACOT12, ACOT2, ACOT4, ACOT7, ACOT8, ACOT9, ACSL1, ACSL3, ACSL4, ACSL5, ACSL6

Column: 13073_2026_1794_MOESM3_ESM.xlsx-Lipid_Meta_GeneSet-Fatty_Acid_Oxidation
Genes (16): ACADM, ACADS, ACADVL, CPT1A, CPT1B, CPT1C, CPT2, CRAT, DECR1, ECHS1, ETFA, ETFB, ETFDH, HADHA, HADHB, MECR

Column: 13073_2026_1794_MOESM3_ESM.xlsx-Lipid_Meta_GeneSet-Fatty_Acid_Synthesis
Genes (6): ACACA, ACLY, FASN, GPD1, ME1, SCD

Column: 13073_2026_1794_MOESM3_ESM.xlsx-Lipid_Meta_GeneSet-Lipolysis
Genes (5): LIPA, LIPE, LPL, MGLL, PNPLA2

Column: 13073_2026_1794_MOESM3_ESM.xlsx-Lipid_Meta_GeneSet-Cholesterol_Metabolism
Genes (13): ABCA1, ABCG1, ACAT1, ACAT2, DHCR24, HMGCR, NPC1, NPC2, NR1H2, NR1H3, SQLE, SREBF1, SREBF2

Column: 13073_2026_1794_MOESM3_ESM.xlsx-Lipid_Meta_GeneSet-Oxidative_Phosphorylation
Genes (32): ATP5F1A, ATP5PB, ATP5PF, ATP5PO, COX4I1, COX5A, COX5B, COX6A1, MT-CO1, MT-CO2, MT-CO3, MT-CYB, NDUFAB1, NDUFS1, NDUFS2, NDUFS3, NDUFS4, NDUFS5, NDUFS6, NDUFS7, NDUFS8, NDUFV1, NDUFV2, SDHA, SDHB, SDHC, SDHD, SLC25A4, UQCRC1, UQCRC2, UQCRFS1, UQCRQ

Column: 13073_2026_1794_MOESM3_ESM.xlsx-Lipid_Meta_GeneSet-Glycolysis
Genes (21): ALDOA, ALDOB, ALDOC, ENO1, ENO2, ENO3, GAPDH, GPI, HK1, HK2, HK3, LDHA, LDHB, PFKL, PFKM, PFKP, PGAM1, PGK1, PKLR, PKM, TPI1

Column: 13073_2026_1794_MOESM3_ESM.xlsx-Lipid_Meta_GeneSet-ROS_Production
Genes (10): CYBB, DUOX1, DUOX2, MAOA, MAOB, NOS2, NOX1, NOX4, NOX5, XDH

Column: 13073_2026_1794_MOESM4_ESM.xlsx-UKF1_DEG-gene
Genes (1348): AARS1, AASDHPPT, ABCA2, ABCC2, ABCC5, ACAA1, ACAD9, ACAP1, ACAT2, ACOT8, ACOT9, ACP1, ACTA2, ACTB, ACTL6A, ADAM15, ADAM17, ADAM19, ADCK2, ADCY1, ADD3, ADGRG1, ADIPOR2, ADM, ADSL, AEN, AFDN, AFF4, AGAP1, AGFG1, AGO1, AGO2, AGPS, AIF1L, AKAP1, AKAP8, AKIRIN2, AKNA, AKT1, ALG3, AMMECR1L, ANKHD1, ANKIB1, ANKLE2, ANKRD13D, ANKRD30B, ANKRD36, ANKRD36C, ANKRD39, ANTXR1, ANXA3, ANXA4, ANXA5, ANXA6, AP1S1, AP2A2, AP3M2, AP5B1, AP5Z1, APCDD1, APEH, APMAP, APTX, ARF1, ARFGAP1, ARFGEF2, ARFRP1, ARHGAP17, ARHGAP4, ARHGAP45, ARHGAP9, ARHGDIB, ARHGEF1, ARHGEF40, ARID5B, ARIH1, ARL14EP, ARL4A, ARL6IP6, ARL8A, ARNT2, ASAH1, ASF1B, ASH1L, ASH2L, ATF6B, ATOX1, ATP10A, ATP11A, ATP1A1, ATP5F1E, ATP5PB, ATP6AP2, ATP6V1H, ATPAF1, ATRN, AURKA, AURKB, AZI2, AZIN1, B2M, BAG3, BAHCC1, BAMBI, BAP1, BAX, BAZ2A, BBS5, BCL2L2, BET1, BET1L, BIRC6, BIRC7, BLZF1, BMPR2, BNC2, BOP1, BPNT2, BPTF, BRAP, BRD3OS, BRD8, BRI3, BRIP1, BRWD1, BTAF1, BTBD3, BUB1, BZW2, C12orf57, C12orf76, C17orf58, C1QB, C1orf35, C3orf38, C5orf22, C7, C8orf33, C9orf78, CAD, CALD1, CAND1, CANT1, CAPG, CARD19, CARD8, CARHSP1, CASC3, CAV1, CBR1, CBX4, CCDC43, CCDC57, CCDC69, CCDC86, CCDC93, CCL19, CCL21, CCNA2, CCNB1IP1, CCNB2, CCND1, CCNDBP1, CCNI, CCNY, CCT4, CD151, CD2BP2, CD320, CD37, CD3D, CD46, CD52, CD6, CD63, CD74, CD9, CD96, CDC25B, CDC34, CDC42BPA, CDC42SE1, CDC50A, CDCA7, CDH3, CDK1, CDK16, CDK18, CDK6, CDKN1A, CDR2L, CEBPG, CEBPZ, CELF2, CENPB, CENPU, CEP128, CEP131, CEP164, CEP170, CEP20, CEP78, CFAP298, CGGBP1, CHCHD5, CHD4, CHD7, CHERP, CHKB, CHL1, CHMP2B, CHMP4B, CHMP6, CIB2, CIITA, CILK1, CIP2A, CISD1, CISD2, CKAP2, CKB, CLASRP, CLCN6, CLDN12, CLEC2D, CLPB, CLPP, CLPTM1, CLPX, CLTB, CLU, CMAS, CMBL, CMSS1, CNEP1R1, CNIH1, CNN3, CNOT8, CNPPD1, COA7, COG1, COG2, COG4, COL1A1, COL1A2, COL3A1, COMMD4, COMMD7, COPB2, COPS2, COPS5, CORO1A, COX7B, CPEB2, CPN1, CPSF1, CPSF4, CRACD, CREBL2, CREBZF, CREG1, CREM, CRKL, CRLS1, CRTAC1, CRTAP, CSAD, CSPG4, CSTF1, CTDSP1, CTDSPL, CTNNAL1, CTNNB1, CTSB, CTSK, CTSS, CTTN, CUEDC2, CUL3, CUL4A, CWC15, CWF19L1, CXCL12, CXCL9, CYB561A3, CYB561D2, CYB5R1, CYGB, CYTH2, CZIB, DAB2IP, DAPK1, DAXX, DCAF10, DCAF8, DCPS, DCTD, DCTN1, DCTN2, DCTN6, DCTPP1, DCXR, DDR1, DDRGK1, DDX24, DDX42, DDX46, DDX5, DDX52, DEF8, DENND2D, DERL1, DESI2, DGCR8, DGKA, DGUOK, DHCR24, DHX8, DIDO1, DIPK1B, DKC1, DLG1, DLGAP1, DLGAP4, DLL3, DMAC2, DMTF1, DMXL1, DNAJB1, DNAJB11, DNAJB6, DNAJC10, DNAJC2, DNAJC3, DNAJC5, DNAJC9, DNM1L, DNMT1, DNTTIP1, DNTTIP2, DPF2, DPH2, DPH5, DPM1, DPYSL3, DSN1, DTD1, DTL, DTX4, DTYMK, DUSP12, DUSP4, DUT, DVL1, DYM, DYNC1I2, DYNC1LI1, DYNLL1, DYNLL2, EBNA1BP2, ECHS1, ECM1, EDEM2, EEF1E1, EEF1G, EFHD1, EHBP1, EHBP1L1, EHD1, EIF2B5, EIF3E, EIF4G3, EIF4H, EIF5A2, EIF6, EIPR1, ELK1, ELOVL1, EMC10, EMC7, EMD, ENO1, ENO2, ENTPD6, ENY2, EPHB4, EPRS1, ERCC6L2, ESF1, ETFA, ETFB, ETV1, EVI5, EVL, EXOC5, EXOC6B, EXOSC5, EXOSC7, EZH1, EZH2, EZR, FABP5, FADS1, FAM120B, FAM162A, FAM171A2, FAM217B, FAM234A, FAM50A, FANCI, FARP2, FASN, FBLN2, FBXL20, FBXL5, FBXO25, FBXO32, FBXO44, FBXW11, FBXW2, FCGRT, FDPS, FDXR, FIBP, FKBP5, FMC1, FMR1, FN1, FN3K, FNDC3A, FNIP2, FOXJ3, FOXM1, FOXN2, FOXP1, FOXRED2, FSD1L, FSTL1, FSTL5, FTH1, FTL, FURIN, FYB1, FYRD1, G6PC3, GABBR1, GALNT3, GAS7, GATAD1, GATD1, GBA1, GCLC, GCN1, GDF15, GDI1, GFUS, GGA3, GGH, GIMAP4, GLB1, GLTP, GM2A, GMFG, GNAQ, GNE, GNL2, GNS, GOLGA1, GOLGA4, GOLGA5, GOLGA7B, GOLPH3, GOLPH3L, GOSR1, GPATCH4, GPATCH8, GPC2, GPR137B, GPR158, GPR161, GPRIN1, GPSM1, GRB10, GRK2, GRPEL1, GSTA4, GTF2A1, GTF3A, GTF3C1, GTF3C3, GTPBP10, GTPBP4, GUCD1, GZF1, H2AC13, H2BC13, H4C5, HACD3, HACL2, HCFC1, HDAC11, HDDC3, HEATR1, HECTD1, HELLS, HEXA, HGSNAT, HIPK2, HK1, HLA-C, HLA-DMB, HLA-DPA1, HLA-DPB1, HLA-DQA1, HLA-DRA, HLA-DRB1, HLA-DRB5, HLA-E, HMBS, HMCN1, HMOX1, HMOX2, HNRNPA2B1, HNRNPK, HORMAD1, HPCAL1, HPRT1, HPS4, HRAS, HSPA1A, HSPA1B, HSPA8, HSPB1, HTATSF1, HUS1, IAH1, IARS2, IBTK, IER5, IFI27, IFITM2, IFRD2, IGSF11, IGSF3, IKBIP, IKBKB, IKZF1, IL16, IL1RAP, IL2RG, IL32, IL7R, IMMP2L, IMMT, INTS1, INTS11, INTS14, INTS2, INTS3, IPO5, IQCE, IRF4, ISCA1, ISG20L2, ITGA3, ITGB1BP1, ITM2B, ITPK1, ITPRID2, IVNS1ABP, JAGN1, JAM3, JCHAIN, JMJD6, JRK, JUN, JUNB, KBTBD2, KCNQ5, KCTD15, KDM3A, KIF11, KIF1C, KIF23, KIF5B, KIFC3, KLHDC10, KLHDC3, KLHL24, KLHL7, KNTC1, KRIT1, KRR1, L1CAM, LAP3, LAPTM5, LARP1, LAS1L, LAT, LBH, LCMT1, LCORL, LCP1, LDLR, LDLRAD3, LENG8, LEPROT, LGALS3, LGALS8, LIG1, LIMD2, LIMS1, LIPA, LMBRD1, LNPK, LONP1, LPIN3, LPXN, LRCH1, LRP2, LRRC45, LRRC47, LRRN3, LSM5, LSP1, LSS, LTA4H, LTB, LTBP3, LY6E, LYPLAL1, LYRM2, LYZ, MACROD1, MAD2L1BP, MAD2L2, MADD, MAEA, MAGED1, MAGT1, MALSU1, MAML1, MAML2, MAP3K11, MAP3K7, MAPK1IP1L, MAPK3, MAVS, MBD6, MCM3AP, MCM6, MCOLN1, MDH1, ME2, MEA1, MECR, MED10, MED22, MED24, MED8, MEPCE, METRN, METTL23, METTL2A, METTL9, MEX3C, MFAP3, MFF, MGRN1, MIB1, MICAL1, MICAL3, MID1, MIF, MKI67, MLANA, MLEC, MLST8, MMADHC, MMGT1, MMP17, MMP24OS, MOB2, MOCS2, MOK, MOSPD2, MPEG1, MRGBP, MRRF, MSL1, MSTO1, MT2A, MTA1, MTCL2, MTHFD1, MTHFD1L, MTOR, MTR, MTRES1, MTREX, MTSS2, MTURN, MTX2, MVD, MXRA7, MYBL2, MYO10, MYO19, MZT1, NAB2, NAMPT, NANOS1, NAT14, NBL1, NCAPD3, NCAPG2, NCBP2, NCOA5, NCOR1, NCOR2, NCS1, NDE1, NDUFA7, NDUFA8, NDUFA9, NDUFAB1, NDUFAF2, NDUFC2, NDUFS1, NDUFS2, NDUFS3, NEDD4L, NELFB, NELFCD, NFE2L2, NFYA, NHERF1, NID1, NIN, NIPA2, NISCH, NIT2, NLE1, NME1, NME2, NMRAL1, NNT, NOAZFP, NOC2L, NOM1, NOMO1, NOP14, NOP53, NOP58, NOPCHAP1, NOTUM, NPEPPS, NPLOC4, NPM3, NR2C2, NR4A3, NRP2, NSG1, NSUN2, NT5C3B, NT5DC3, NUBP2, NUDCD1, NUDCD2, NUDCD3, NUDT2, NUF2, NUFIP2, NUP155, NUP50, NUP62, NUP93, NUSAP1, NXF1, NXT1, OBSL1, ODC1, OGFOD3, OSBPL1A, OSBPL2, OSER1, OTUD7B, OXLD1, P2RX7, P4HA1, PABPC1L, PACC1, PAF1, PAFAH1B3, PAK4, PAM16, PAQR4, PARVA, PATL1, PAXBP1, PBDC1, PBK, PCDHGC3, PCED1A, PCGF2, PCLAF, PCMT1, PCYT2, PDCD4, PDCL3, PDE3A, PDE4B, PDE7A, PDLIM4, PDRG1, PDZD11, PEDS1, PEMT, PEPD, PERP, PFKFB2, PFKFB3, PFKM, PFKP, PGM1, PGP, PGRMC1, PHF20, PHF3, PHGDH, PHKG2, PHLDA2, PHLDA3, PHRF1, PI15, PIGN, PIGS, PIK3C2A, PIK3C3, PILRB, PIR, PITPNB, PITRM1, PKD2, PKIG, PLCB4, PLCG1, PLEC, PLEKHA8, PLEKHF2, PLEKHO2, PLIN2, PLK1, PLOD1, PLP1, PLP2, PLXNB2, PMEL, PMPCB, POFUT1, POLA1, POLD1, POLDIP2, POLDIP3, POLE3, POLG2, POLK, POLM, POLR1A, POLR2C, POLR2I, POLR3C, POLR3F, POMP, POP5, POP7, POPDC3, PPAN, PPDPF, PPFIA1, PPFIBP1, PPIE, PPIL2, PPIL4, PPP1R15A, PPP2R2A, PPP6C, PPP6R3, PQBP1, PRDM5, PRDX3, PRDX5, PREB, PREPL, PRKCE, PRKD3, PRKG2, PRNP, PROS1, PRP4K, PRRC2C, PSAP, PSMA7, PSMB8, PSMC3IP, PSMD1, PSMD14, PSMF1, PSMG1, PSMG2, PTGDS, PTGR1, PTOV1, PTP4A3, PTPN1, PTPN13, PTPRA, PTPRC, PTRH2, PUM2, PXK, PXN, PYCARD, PYGB, QPCT, R3HCC1L, R3HDM2, RAB11FIP5, RAB12, RAB13, RAB17, RAB3C, RAB5B, RABAC1, RAC2, RACK1, RAD51C, RAF1, RALBP1, RALGAPB, RALGDS, RARS1, RASGRP2, RAVER1, RBBP8, RBCK1, RBL1, RBL2, RBM15B, RBM17, RBM27, RBM39, RBMX2, RBPMS, RC3H2, RCBTB1, RCE1, RECQL5, REEP3, RETREG3, REXO4, RFC2, RFC3, RGMB, RGS12, RGS20, RHNO1, RHOF, RIN3, RIPOR2, RNASE1, RNASEH1, RNF115, RNF141, RNF157, RNF2, RNF20, RNF213, RNF40, RPF2, RPP25L, RPRD1A, RPUSD3, RRM1, RRP1, RSRP1, RSU1, RTEL1, RUVBL1, RWDD1, RXRG, RYBP, S100A6, S100B, SACK1D, SAMD4B, SAMM50, SAPCD2, SAR1A, SBF2, SCAMP4, SCAND1, SCD, SCP2, SCRIB, SDAD1, SDC3, SDCBP, SDE2, SDHB, SEC16A, SEC22B, SEC23B, SEC24C, SEC61A1, SEC63, SEL1L3, SELENOF, SELENOK, SELENOO, SELENOS, SELL, SEMA3C, SEMA4D, SEMA5A, SEMA6A, SEPTIN1, SEPTIN11, SEPTIN6, SERPINF1, SETD1B, SETD2, SETDB1, SF3B2, SFSWAP, SFXN3, SGCD, SGK1, SGK3, SGTA, SH3BGRL3, SH3BP4, SH3GLB1, SH3PXD2A, SHMT2, SHROOM2, SHTN1, SIGIRR, SIGMAR1, SKAP1, SKAP2, SKIC3, SLC1A5, SLC20A1, SLC23A2, SLC25A17, SLC25A36, SLC26A2, SLC27A1, SLC2A3, SLC2A4RG, SLC30A6, SLC33A1, SLC35B2, SLC35E2B, SLC35H1, SLC37A4, SLC38A12, SLC4A2, SLC6A15, SLC71A1, SLC75A1, SLC7A5, SLFN5, SLK, SLU7, SMAP2, SMARCC1, SMC2, SMC4, SMCHD1, SMDT1, SMIM15, SMIM19, SMIM26, SMNDC1, SMYD5, SNAP29, SNCA, SNRNP70, SNRPA, SNRPF, SNX25, SNX30, SNX8, SOCS5, SOCS6, SOS1, SPATS2, SPC24, SPINDOC, SPIRE1, SPNS1, SPOCK2, SPP1, SPPL3, SPRTN, SPRY1, SPRY4, SPTLC2, SQSTM1, SRC, SREBF2, SRP68, SRP72, SRRT, SRSF1, SRSF4, SRSF6, SSNA1, SSR3, ST3GAL5, STARD3NL, STAT3, STAT5B, STAU2, STING1, STK17B, STK32A, STK35, STMN1, STOML2, STRADA, STRBP, STT3A, STX3, STX5, STX6, STXBP3, SUMF2, SUN2, SUPT5H, SURF1, SYAP1, SYDE1, SYF2, SYNE2, SYNGR1, SYS1, TAB1, TAP2, TBC1D16, TBC1D7, TBC1D9B, TBCD, TBK1, TCEAL8, TCEAL9, TDRD7, TEFM, TES, TEX2, TEX30, TFRC, TGFBI, TGFBR1, THAP4, THOP1, THRAP3, TIMCC, TIMM10, TIMM17B, TIMM50, TIMP1, TIMP2, TJAP1, TK1, TLE1, TLN1, TM4SF19, TM9SF2, TM9SF4, TMC8, TMEM101, TMEM106B, TMEM11, TMEM126B, TMEM134, TMEM163, TMEM184C, TMEM255A, TMEM263, TMEM268, TMEM38B, TMEM41B, TMEM60, TMEM68, TMEM98, TMSB4X, TMX2, TMX4, TNFAIP3, TNFRSF19, TNFRSF21, TNK2, TNKS, TNKS2, TOMM22, TOMM7, TONSL, TP53INP2, TP53RK, TPD52, TPD52L2, TPM1, TPP2, TPX2, TRAF2, TRAF5, TRIAP1, TRIB3, TRIM11, TRIM2, TRIM22, TRIM28, TRIM56, TRIP13, TRMT6, TRPM1, TSC22D4, TSEN34, TSG101, TSPAN17, TTC31, TTK, TTLL12, TUBB2A, TUFT1, TUSC3, TWF1, TXN2, TXNDC5, TXNDC9, TXNIP, TYMS, TYR, TYRP1, U2SURP, UAP1L1, UBA52, UBC, UBE2E3, UBE2K, UBE2N, UBE2O, UBE2T, UBL7, UBR5, UBTF, UBXN2A, UCK1, UCKL1, UGCG, UNC93B1, UPF1, UPP1, USB1, USO1, USP1, USP34, USP40, USP42, USP47, USP54, USP7, USP9X, VAMP3, VAMP7, VAPB, VASP, VAT1, VDAC2, VDAC3, VEZF1, VGF, VHL, VIM, VIRMA, VOPP1, VPS11, VPS16, VPS25, VPS26C, VPS37B, VRK2, VTA1, VTI1A, WASF1, WASHC4, WASL, WBP11, WDR11, WDR3, WDR45B, WDR81, WEE1, WTIP, XPNPEP1, XPO7, XPOT, YARS1, YIF1A, YKT6, YTHDC1, ZBP1, ZC3H18, ZCCHC3, ZCRB1, ZDHHC5, ZDHHC7, ZFAND2A, ZFAND3, ZFAND6, ZFYVE27, ZGPAT, ZMAT2, ZMPSTE24, ZMYM6, ZMYND19, ZNF106, ZNF12, ZNF24, ZNF326, ZNF367, ZNF512, ZNF512B, ZNF586, ZNF593, ZNF623, ZNF655, ZNF697, ZNF7, ZNF703, ZNF707, ZNF749, ZNF783, ZPR1, ZWINT
